Paper: PMC9975459
Source: Rummagene, which extracts columns of genes from supplementary tables. Genes are given as human symbols even where the study used another organism, and not in the table's order.

Column: CTM2-13-e1202-s011.docx-0-RNAs
Caption: Supporting Information  Click here for additional data file
Genes (11): TET2 TET1 ANO10 TET3 LRBA DNMT3A ATP8A1 SUCLG2 PPARGC1A DNMT1 DNMT3B
